Paper: PMC12627180
Source: Rummagene, which extracts columns of genes from supplementary tables. Genes are given as human symbols even where the study used another organism, and not in the table's order.

Column: 12035_2025_Article_5381.nxml-Table_3-Implicated_molecule_s
Genes (6): CAPS2, KIF13B, HTT, CPE, KIF13A, BDNF
